Gene lists read by software from the paper's tables and supplementary files (Rummagene). Names were converted to human gene symbols, whatever the organism studied; row order is not kept.

Genes (69): ADGRE5, ALCAM, ANGPTL4, ANXA1, APP, BAG6, C3, CCL3, CCL3L1, CCL4, CCL5, CD22, CD226, CD48, CD6, CD69, CD70, CD86, CD99, CLEC2B, CLEC2D, CSF1, CSF2, CXCL16, F11R, FASLG, GAS6, GRN, GZMA, HLA-A, HLA-B, HLA-C, HLA-DMA, HLA-DMB, HLA-DOA, HLA-DPA1, HLA-DPB1, HLA-DQA1, HLA-DQA2, HLA-DQB1, HLA-DRA, HLA-DRB1, HLA-DRB5, HLA-E, HLA-F, ICAM1, IFNG, IL16, IL1B, ITGB2, LCK, LGALS9, MIF, MPZL1, NAMPT, NCAM1, NECTIN2, PECAM1, PROS1, PTPRC, SEMA4A, SEMA4D, SEMA7A, SPP1, TGFB1, TIGIT, TNF, TNFSF12, TNFSF14
Column: mmc3.xls-Dataset_S3_Cell_communication-Unnamed_2

Genes (54): ALCAM, AXL, C3AR1, CCR1, CCR5, CD22, CD226, CD244, CD27, CD4, CD44, CD55, CD6, CD72, CD74, CD8A, CD8B, CD99, CSF1R, CTLA4, CXCR6, F11R, FAS, FPR1, HAVCR2, ICAM1, IL1R2, ITGAL, KLRB1, KLRC1, KLRC2, LILRB1, LTBR, MERTK, MPZL1, MRC1, NCAM1, NCR3, NECTIN2, PARD3, PECAM1, PILRA, PLXNB2, PLXNC1, PTPRC, SDC1, SDC4, SORT1, SPN, TIGIT, TNFRSF12A, TNFRSF14, TNFRSF1A, TNFRSF1B
Column: mmc3.xls-Dataset_S3_Cell_communication-Unnamed_3

Genes (32): ADGRE5, ALCAM, APP, CD22, CD226, CD48, CD6, CD70, CD86, CD99, CRYGC, F11R, FASLG, GRN, IL16, IL1A, IL4, ITGB2, LCK, MIF, MPZ, NAMPT, NCAM1, PECAM1, PROS1, PTPRC, SEMA3F, SPP1, TIGIT, TNF, TNFSF12, TNFSF14
Column: mmc3.xls-Dataset_S3_Cell_communication-Unnamed_8

Paper: PMC12666368
